Source: Rummagene, which extracts columns of genes from supplementary tables. Genes are given as human symbols even where the study used another organism, and not in the table's order.

Genes (248): PIK3R2, SLCO2A1, RAPGEF4, ADCY6, HSP90AA1, ECSIT, TSPAN8, GNAO1, CACNA1D, SCD, PELI1, GPER1, TAB1, PTGS2, HBEGF, ELOVL5, S100A8, CALM1, SOS1, CACNA2D1, PNPLA8, PPP3CC, MAPK9, SOCS6, PTGS1, PTGFRN, SMAD3, TGFB1, MAPKAPK2, PTGFR, STAT5A, NFKBID, AKR1C1, RIPK2, FKBP4, KCNJ2, NFATC1, IL1R1, MAP2K1, GALT, MAP2K2, BCL2, IRAK4, SLCO5A1, PLB1, PELI2, GUCY1B1, S100A6, IRF9, PLA2G4A, JAK1, PTGES3L, KCNJ5, SULT1E1, LTC4S, IFNAR2, CYP7B1, RPS6KA5, CYP7A1, PTGDS, EDN1, EDNRB, LHB, GNAI1, AXIN1, IRF7, RAP1A, MAPK3, PTPN6, PLA2G4B, CYP2C18, BAAT, SOCS4, TGFBR1, HACD4, PPARG, S100A10, TRPM2, IL1A, EIF4E, PPP1R12A, BRAF, CYP2S1, HACD2, ROCK1, HSPA2, STS, GUCY1A2, RAC1, MAP3K14, GPX8, ITPR2, MAPK13, CREB3, HSPA8, PTGR1, CALML5, HSP90AB1, ABCC1, STAT1, HSD17B8, CALML4, ESR1, IRF4, PLCB4, REL, ESRRA, TGFBR2, RAPGEF1, PIK3CA, SRD5A1, JUN, JAK2, NR5A2, ABCC4, UGT1A6, IRS2, TGFB2, NOS2, PRKCD, CYP4F22, PNPLA3, EDNRA, HSD3B1, TGFB3, COMT, ACOT7, NFKBIA, ITPR3, PECR, ELOVL2, ITPR1, HSPA1B, ANXA5, SHC2, RCAN1, CACNG5, ADCY9, STAT2, MAP2K3, CACNG7, WNT5A, ADCY7, CACNA1C, PRXL2B, CREB5, IKBKG, ELOVL6, FOXO3, PIAS1, CAMK1, IL1RAP, NFKB1, AKT2, SLCO4C1, ANXA4, PTGES, PRMT1, HSD17B2, ELOVL4, CISH, RELB, IRF2BP1, HSD11B1, MEF2C, EEF2K, PIK3R5, VAV1, IRF3, PPP1R12C, ACOX3, PRKAA2, CYP4F2, EGFR, NRAS, MLST8, CYP2C9, CYP1B1, AKR1B1, RAF1, PRKAA1, CREB3L2, AKT3, IRS1, CAMK1D, FOS, PRKAG2, ROCK2, STAT5B, OXTR, IRF2, HPGD, UGT2B17, PTGDR2, ABHD16A, STAT4, MET, SOCS1, TGFA, GAB2, MYLK, MAP3K1, NFKBIB, CD38, IFNAR1, NFKBIE, ABCC9, PLCB1, IRAK3, CYP2J2, PTPN11, TOLLIP, EIF4A1, PRKCZ, LTA4H, PLA2G3, ATF4, CCL2, PIK3CD, NFKB2, HSD17B12, SOS2, PPARA, FADS1, EIF4EBP1, RHOA, RAPGEF3, GNAI3, PTGDR, GNAQ, CALM2, MYLK2, PRKCE, TANK, PTGER2, TECR, UGT2B4, SCD5, PRKACB, FYN, HSD3B2, HSP90B1, SHC3, HRAS, RGS4, KCNJ12, PRKCG, PLA2G6
Column: 12864_2018_4855_MOESM6_ESM.xlsx-Supplemental_Table_S6-Unnamed_1
Caption: transport, interleukin-1 (IL1) and interferon (IFN) type I signaling are shown in Additional file **6**  Table S6. DEGs involved in estrogen signaling, prostaglandin metabolism and signaling, and other selected pathways. (XLSX 117 kb)

Genes (2122): UEVLD, BTG3, IFIT2, LANCL1, FUCA2, PDZK1IP1, TGFA, MTERF1, MEIOB, VWA8, CHP1, SCNN1G, PPARGC1B, DENND4A, MTARC2, CEP120, ARPC5, SLC52A3, ALG13, MAPK4, MCEE, SLCO5A1, ABCB7, SRP54, GADD45B, COLGALT2, RAC1, DMTN, MARCHF1, ZMYM3, ARSL, XAF1, PRR15L, SURF4, UIMC1, B3GALT2, SNX7, TMEM45B, INO80C, ARPIN, ABLIM1, ANKRD50, EZH2, HECTD4, SMARCA5, MAX, MRPS26, STK32B, RND1, STEAP1, PLK4, ACAA2, ABCG2, MORC4, ALDH9A1, PRPF4, PCLO, GLIS3, CITED2, DHCR24, LARP1B, MSMO1, BORCS7, CREB5, PSAT1, ZSCAN29, S100A13, TPM1, CCDC171, KANSL1L, KRT8, SUCLA2, ADAM9, FLOT1, SYNJ2, HSPA4L, TNFSF10, CAPN2, TLR4, MPZL1, TLR1, RASA1, SKIDA1, ACVR2B, ZFP14, ERBB3, SGPP2, NANP, SUCO, ALDOA, CSGALNACT2, ALDH2, RAB11FIP1, STK17A, FAM177B, MYH7B, IL1A, MNT, IFI44L, SPC24, RNF34, ZNF516, RRM2, PEA15, MYCL, TESK1, SLC5A6, MARCKSL1, ITPRIP, TMEM201, PPP1R9A, DDX54, CDH13, FZD6, PBK, ZNF532, GADD45A, TRIM66, SEC23B, B3GLCT, SH3BP5, BBX, PCDH19, KATNAL1, UBE2J1, ELOVL4, TMEM170A, SSR3, NME2, VWA5A, CASK, PPFIBP1, RNF19A, MAP3K21, HMOX2, JPT2, ACP2, P3H2, CHM, CNOT2, DIPK1A, CBX6, SEMA6D, RHOBTB3, SERPINB11, CD46, SCARA3, LAMB3, HSPA12A, MFSD12, PPP1R21, STK26, COCH, QDPR, LGR5, ZNF445, SLC9A2, PLLP, NDFIP1, ABL2, COG6, MISP, DUSP18, SLC1A5, ZNF529, HMGCS1, ACSS3, TMEM87B, TXNDC17, CCDC25, HSPA8, EMC2, PLEKHM1, FBN2, TMEM47, MYH14, AMMECR1, MIPOL1, WNT7A, TANK, ODAD2, LEO1, ATP6V1C2, AASDHPPT, PIGR, LNX2, GALNT1, SACK1B, TSPAN31, GDPD3, PHACTR2, MTURN, IER5, ICE2, MLKL, TTYH3, DLST, HPS3, BCR, ZSCAN2, PCTP, ZNF395, NAB1, CDC14B, CD99, NTRK2, NCAPH, TWSG1, MFHAS1, STON2, ZYX, ORMDL1, TENM1, AS3MT, ALPK2, ST3GAL2, AGPAT3, TPT1, NFKB2, OBI1, AFMID, SH3BGRL2, DLL4, KLF5, CASP2, MEST, RNF223, AP1S2, ARHGAP39, ALDH5A1, NREP, ERRFI1, LRRFIP2, BEX3, SLAIN1, MSH6, KBTBD2, RAB4A, AGFG2, LCORL, PPP6R1, NSUN3, IL1RAPL2, DOP1B, SH3BGRL, TP53I3, ARHGAP18, CLIC3, ZNF710, WDR45, SNX33, TMOD1, SMARCA1, SEPTIN8, CAT, SORT1, TBC1D2B, RNF216, PACS2, ZFYVE1, CDH20, EGF, HNF1B, TMEM116, CNTN3, B4GALNT2, HINT3, PHLDA3, TPD52L1, RAPGEF1, CISD2, DNM3, ZCCHC14, MET, TMBIM1, PKP2, SOD3, BBS2, ELF3, GAB1, ULK4, SYT17, BIRC5, ARHGAP22, CLIC1, DPY19L1, OVOL1, EVPL, FOSL1, TTPA, CRYM, IGSF10, CTSH, ZBTB4, NCAM1, GFOD2, LGI2, INPP1, PRRG1, ATF4, MAP1B, ADIPOR2, KCNQ3, GPR39, ABHD2, SLC35B1, ATP6V1B1, LDLR, ZDHHC13, MSI2, VANGL2, MAL, MT3, ANLN, ZNF512B, GYS1, H6PD, ANK2, UBB, TMEM64, ELP6, HIVEP1, VCAN, CENPK, NOL10, TBC1D14, INSR, MAP7, STEAP4, PTPN12, ZNF182, PTPN13, CALM2, SNX2, PXYLP1, CMPK1, SYNJ1, MPP4, MARCKS, KLHDC8B, BUB1B, KCNK1, KIF26A, BOLA2B, ZNF483, PTGER2, FZD3, SMAD7, TMEM161B, RFC2, AKAP1, AMIGO1, SLC8A1, USP32, WLS, ATG4D, TUBA1B, MAP4K4, GCLM, MEF2A, CENPV, CCDC15, PATZ1, ZBTB25, ANXA8, MFAP5, TP53BP1, CLEC2B, NFXL1, NFKBIE, ABCC9, OSBPL3, KCNJ5, FAM169A, TEX2, PTPN2, NIPA2, NHERF1, NDRG2, SAXO6, SH3BGR, DDX47, RPE, DFFA, RESF1, CREG1, RHEB, TRAF2, RALGAPA2, SRBD1, DYRK3, FHOD3, ATP1B1, TMEM139, AP2B1, ATP2B1, DNASE1, CCKBR, RTTN, PLCB4, HSPD1, AMER1, DDX19B, PCP4, PNPLA7, STAT2, KSR2, GCSH, PDCD1LG2, PC, GJB3, SPOCK2, ZHX3, FRK, SELENOH, SEC14L1, DIAPH3, ERO1A, ELAPOR2, TMEM100, ARPC3, VPS13A, SNX4, AP1B1, TMEM86A, VLDLR, SLC6A8, SERPINB7, ERAP2, PAPOLG, NUDT19, PDPR, ADAMTS20, RNF24, NUDT2, PHYHIPL, SFTA2, CCDC80, BAG2, ERICH5, HOOK1, EXOC1, CKAP4, SINHCAF, TMEM106B, PREPL, TSPYL4, CCDC89, ARG2, WT1, PGLYRP3, SYNM, DMTF1, RASSF10, HOXB6, ELOVL6, LRP10, METAP1, ARHGAP19, MCCD1, RNF41, NFIX, ABCA2, LZTS3, ATG2A, MYDGF, PTGDR2, DPAGT1, PLAGL1, ELF4, RREB1, CPNE8, SLC45A2, CCT6A, DHRS3, CDK7, ATP10B, MSH2, RELB, AKT2, DLX5, PNP, ALDH6A1, MAP2K3, PITPNM1, INTS4, TYSND1, POLE4, ESYT2, APOBEC3B, ID1, BCL6, LPAR3, SALL1, SLC25A3, PPDPF, ZBTB7C, PTPDC1, SERINC2, GARNL3, HADH, BOC, HIF1A, DYNC1I1, GMDS, IFT122, DCDC2, SCARF2, CEBPB, BCL2L10, MCM10, CXXC5, PQBP1, SLC24A4, CPVL, KIAA0930, MTR, STOM, ACOT11, SOCS4, TRAPPC12, RWDD3, ZBED11, FMOD, IFI6, WIPI1, KCNMB4, TXNRD1, GSTK1, CRACDL, NDE1, MCUR1, EXOC4, GNS, SOCS6, CFAP69, PRNP, CMPK2, JUNB, VAMP2, CRELD2, CEP41, IL27RA, WNK3, ITPRID2, NIT2, PNRC1, PSME4, ATP13A2, HUNK, RIC8B, SEMA4A, ZSCAN9, GGACT, OPN4, AKIRIN2, HYOU1, ACP5, CASP8, PTGFRN, SYNE2, LAS1L, WDR76, RTP4, CHRNA7, ZFP36L2, PTGFR, CSRNP1, ODAD4, ORC2, TRPV6, PHKA1, MRS2, CDK5R1, RIGI, EVC, ZRANB3, PRKCD, FBXW10B, RRAGD, OTULINL, TARS3, SQOR, NPTXR, SEMA6C, NEDD4L, CHL1, ELOVL1, ATP1A1, ATP6V0D2, SST, MXD1, TLCD4, SLC45A4, ENAH, WDR17, LGALS9, STXBP1, CLN3, ANKHD1, SIRAL1, ATP11B, MISP3, ATP1B3, DOCK1, MDH2, KRT19, ZNF462, DAB2IP, ARHGAP17, SLC35A2, TOP2A, NBEAL1, TTK, RPL36AL, PEF1, SLC44A4, SRPK1, TRANK1, PTCH2, CLIP1, PSMD5, SIGLEC14, GK, REEP5, MOSPD1, ALS2, GREB1L, ARHGEF16, DDX52, INSIG1, UMAD1, SCNN1B, MBNL2, SPCS1, FHL2, MSX1, TSPAN12, PHGDH, IKZF3, BACE2, CYSTM1, SLC18B1, SCNN1D, CCT6B, PGLYRP2, TUBA4A, PRELID2, PIGA, CD9, NUSAP1, TALDO1, MYO1C, RAF1, ANGPTL1, BTG1, UPK3A, ETFDH, HOXB8, PACSIN2, STEAP2, S100A14, MUC4, CRIM1, ARF4, NEBL, DEPDC1B, TCEA3, LGR4, VPS37A, LRRC57, NAV1, RUNDC1, KPNA2, EVC2, ATP6V1A, KLHL14, JADE2, E2F8, MCFD2, NPL, STOX1, PDLIM1, NR4A3, NFKBIB, SERTAD4, COPE, UPP1, FAABTP, EPM2AIP1, CCT8, QSOX1, EPDR1, EPHA1, CYB5R1, DST, GPA33, EMB, FSTL4, WNT5A, RAP2A, RAI1, ATP6V0A2, RAB31, RPL14, FAM20B, IRF2BP2, CDK2AP1, SLC4A11, COL7A1, SRGAP3, CLYBL, EML4, MALL, DDX24, MDK, ACOD1, AGK, SLC46A2, EPPK1, TTC39C, S100A16, ID4, PRIM2, PFN2, PTDSS1, CALM1, AP1G2, TOR1AIP1, PSMA3, IRAK4, LONRF3, RASSF3, ZNF792, ITGAM, IQSEC1, RGS12, SELENOS, CYP7A1, CDK1, PDLIM3, DOT1L, TCP11L2, LPIN1, ZNF652, GOLT1B, CRYBG2, TJP1, UBXN2B, FLNB, PGAP6, IL18R1, TMEM39A, KPNA5, A4GALT, NAPSA, LRRC1, KDM2B, N4BP1, NELL1, SEC61B, FA2H, MDGA2, GLRX2, PPM1D, HEBP2, FAM3C, CTDSPL, DDT, SH3KBP1, TESK2, CUL7, DCAF10, PRKAG2, PTPN1, CDH17, RSAD2, ANKRD66, CHI3L1, MYO1D, RDH10, PSMF1, ARID5A, MVD, CUL5, CRYGS, RHOD, CD38, GPT2, SPTSSA, RMND5A, SLC15A2, ST3GAL6, MACO1, PLXDC1, AGBL2, FYCO1, TEAD4, DSC2, MKS1, TCEA2, P4HA1, IRF9, GTF2A1L, MARK4, NAALADL2, FAM185A, CALML4, ORAI1, CRB3, EFL1, GNB4, TMED1, LRP2, EVL, STX18, TAX1BP3, CEP350, PDGFC, TSPAN1, CXXC4, FGF18, GPR180, CRYBG3, SWT1, MTMR6, FHDC1, ENPP4, CCN4, CHIC2, TBC1D8, PTRH1, PRDX6, RAB3D, DNMT3A, KLF15, ITGAV, HDAC9, COL17A1, FAM53B, CTNS, SRP9, LIG3, ELOVL5, UNC5B, GDI2, PDE3A, PDHB, RUSC2, SGSM2, ABI3BP, GOLM1, GNPNAT1, BLCAP, TBK1, BCAT2, NR1H3, PPP4R4, RPN1, RPS6KA3, TBC1D1, ITGA3, NUP188, PAX2, TSPAN13, DIRAS2, TPMT, CAB39, CLCN2, TLCD3A, ID2, DPY19L4, ETF1, SRI, RGL1, ARID5B, FHIP1A, SULT1E1, EIF4ENIF1, ST3GAL5, PARP8, MCCC2, BCAR3, LASP1, HHIPL2, TRMT9B, TP53INP2, EIF2B2, WDR81, IPPK, ASMTL, POLR2H, GATA2, MYO5B, CACNG5, FRMD4A, L2HGDH, ALG10, TNFRSF1B, CRY1, PLEKHA8, MX1, SLC19A3, THBS2, RELL1, UHRF1, PLEKHG1, SULT2A1, LY9, DDHD1, LAMC1, MYH9, DHRS4, PYROXD1, A2ML1, PHF11, ZNF835, ARHGEF26, TRPM3, CALU, MZT1, ABTB3, IFI44, FAM13A, TMEM54, OPTN, ADAM17, GPRC5B, MEGF8, CA12, RAD51B, HIP1R, MID1IP1, ARNT2, RNF183, DUSP6, ADAMTS4, SAMD10, CLDN12, USP43, CLDN8, SLC1A3, SELENOW, RNF43, TDP2, CHD6, UBE2D4, NXNL2, GMPPB, TMEM25, EPB41L1, EDRF1, ZFP90, ANKIB1, FBXL4, NFKBIA, IGSF5, ZNF599, SHCBP1, TMEM131, INHBB, NISCH, IFT140, NUDT7, IER3, S100A2, DEF6, WDR35, SKAP2, NRIP1, IFT57, APBA1, FANCC, XPC, CKAP2, PLCE1, TRPM6, SKIC3, EPB41L4A, LDAH, ANKRD29, COL12A1, EIF4EBP1, TIMP1, IFIT1, TMEM35A, TAF5L, ECHS1, IFNAR2, METTL9, SEPTIN4, ADAM12, TMEM158, PLXNB1, ACE, SLC25A20, GPR153, RAB8B, EPB41L4B, VAV1, SH3GL2, MT1A, SPP1, ZNF432, ASIP, BACH1, HSPB1, NSG2, STAM2, GEM, ZSWIM4, PRR15, SH3BP5L, PSMB4, NUPR1, LDOC1, KIF5C, NR2F6, ITGA6, NIPA1, SESTD1, JPH1, PKDCC, FGF9, SC5D, PKHD1, RNF125, STAT4, CDC42EP2, UBTF, SH3PXD2A, LRRIQ1, NOS1, HCN2, GRAMD1C, PNPLA3, PSMD7, FMNL3, MTMR8, DCLRE1A, LGALS3BP, REG3G, RGS4, IFNAR1, PRKACB, MAOB, MST1R, AGO4, TINAGL1, GINM1, HK2, KLHL18, YBX1, EGFL6, DAPK2, SEC61G, GABRP, HSP90B1, SMAD3, ADAR, GSAP, AAGAB, CCSAP, ARHGEF28, PLIN2, ERN1, ZBTB46, PIGB, MDC1, LHFPL2, STX3, MBOAT2, ZBTB26, MSANTD4, CNNM4, TRPV3, ACOT7, CDK18, VKORC1L1, HPGD, TCEAL4, UPK3BL2, ARL1, DLX6, NADK2, RXFP1, LHFPL3, TNIK, GOLM2, GRIN2A, OPLAH, SERTAD2, SDF4, IKZF4, WWC1, QKI, IRF2, PTGES, PSMG2, KRT7, CCR8, ABHD18, PIEZO1, PRKCE, JUND, ATP13A5, ZNF185, PM20D2, CCN2, ACKR3, BHLHE40, SPTY2D1, STAT5A, IL24, DAPK3, BAG3, PAXBP1, ETS1, TTC13, PELI2, IKBKE, ENTPD3, PEBP1, IFNLR1, CH25H, LZTS2, PALLD, MBD4, ORMDL3, OAS1, S100A12, VANGL1, CIT, IRAK1BP1, PITPNC1, SLC30A2, CPT1A, ERICH3, KIF16B, LOXL2, WDR3, SERPINB2, TNIP1, ZSWIM6, IL11RA, HMCN1, MYRFL, BMAL2, GJB5, SCUBE2, PPP1R15A, MCMBP, PHLDA2, ZNF608, NTNG1, AVL9, KIF20A, CFTR, NIPAL2, ARL4C, AP1S3, SEC63, ADGRL1, EFNA5, RBKS, NFKB1, GULP1, EYA2, PTGES3L, SMOC1, SENP2, RNF144B, FZD1, HSPA13, ACYP1, SPECC1L, USP18, FOSL2, HIPK1, CLIP4, SH3BP2, ATP6AP2, HDAC4, USP54, ALPK3, TSEN15, FAAH, HEYL, MAML2, PLOD2, CDHR1, RAB11FIP3, SHROOM1, BMPR1B, RFX3, PDE8A, PPP2CA, SENP8, SCAND3, ZKSCAN7, ABCA5, TFPI2, PIK3C2B, SRD5A1, SLC35A3, PHKA2, NRBP1, SESN2, GRIA1, RAB3IP, CCT3, MEP1B, SLC2A1, KBTBD3, CCNI, ERC1, NMRK1, PIK3IP1, DRD1, CCDC68, IMPG2, SCN3B, TIMP2, MARCHF3, NAA35, OLFM3, PARPBP, FOXN2, LGMN, ELL2, TMEM171, IL17RD, FAM167A, GNPTAB, RNF157, CAMK1, CDH16, MIOS, ITPR2, TSPAN8, SLC27A4, NET1, FAM120A, MAP3K1, PTK2B, LRATD1, CSK, REPS2, ZPBP2, ISCA1, GPR161, HIBCH, PIGQ, OBSL1, AFG2A, HSPH1, JMJD4, SOX12, TOR1AIP2, XRCC4, NUDT17, DBN1, B3GALNT1, WNT2, ERBB4, FKBP4, DKK3, PAM, RTCA, TSPAN11, FERMT1, ADCY7, ZNF248, S100G, ATP13A3, SGK1, HOXA5, DCLRE1C, ERP44, ZER1, PWWP3B, FRG1, GRHL1, KREMEN1, ANO6, YIPF5, HSP90AB1, SLC31A2, FXYD4, BUB1, WDR41, ICOSLG, SUSD2, RIOX1, TBCK, OSTM1, DEPDC1, PPID, GNG2, GRIP1, PCDH17, FBXO28, JPH2, OCLN, MMP8, MTFR1, RNF152, NGLY1, BAZ1A, LARGE1, CDC42BPA, DNAJB9, NUP50, DUSP5, SLC10A3, SRSF12, TLR6, YBX3, HDC, GALNT10, CYB561, GMCL1, AOAH, BIRC3, NPR3, STK17B, PTK6, PPM1B, B3GNT2, ITPR3, GYG2, PLSCR4, FAM149A, CTSC, FOS, SMARCAL1, GLT8D2, SLC6A15, NRG1, PIK3R5, MARVELD2, LRRFIP1, BPGM, IFI30, MUC5AC, VAMP4, NANS, ALCAM, GMIP, THNSL1, MCM8, SFMBT1, UNC93A, SLC6A9, AREL1, DUSP1, CP, ARHGAP6, TMEM107, ARL4A, HSD11B1, PELI1, RASSF2, ZNF280D, ITGB6, USO1, ACSL5, SDK1, PHTF1, TOP2B, RIMKLB, DECR2, RAB19, BCAT1, SRSF11, PRR12, MED13L, BLTP1, NMNAT1, S100A7, TNKS, EIF3L, ABHD6, REL, MTCH2, RORA, GSS, KRT18, DENND4B, FTO, USP2, ZC3H12A, PCYT1B, CORO6, CRAMP1, VDAC1, TMPPE, ITGB8, WWP1, IFNGR2, FRAS1, PECAM1, PLEKHG6, DNAJC3, MPZL3, SRPK2, TACC2, ABRACL, KLHDC10, LMO7, DIRAS3, SCCPDH, PRKD3, MCM3, SLC25A5, GPRASP3, HADHB, LDHA, MYO3A, SNX10, LPL, STIP1, PPP2R2C, NELL2, CAPG, MICU3, MFSD2A, BCAS3, B4GALT5, ZNF331, TRIM45, ZNF333, ZDHHC2, VTCN1, RFESD, TSC1, RABGAP1L, PTHLH, IFNE, ST7, HMMR, NEURL1B, PLCXD3, NLN, PRAG1, FBXL2, BORCS8, KCTD7, FGL2, SIX4, CLTB, MCOLN2, GDAP2, ANPEP, RAB23, FBF1, ZNF770, SLC7A6, CEP85L, SEC22A, IL10RB, ZNRF2, STIL, EZR, PANK3, CYP20A1, ZNF862, FPGS, LAMA3, CRYBG1, RPS6KA5, SLC15A1, PCLAF, ZNF750, CACYBP, CYFIP1, DUT, LRRC8D, KCNN4, MVB12A, ARHGEF38, SPRY1, MAPK8IP3, CDC27, CC2D2A, MAP2, PRDX5, FOXO3, ACER2, LMNB2, ZNF572, ST14, TMC7, PLA2G7, ZBTB47, RNASE4, PFN1, PRMT6, OAS2, ACTA2, KNTC1, CYP26A1, ZNF12, SCAI, FGFR3, PROSER2, SEC11A, HOXB3, IL20RA, SEMA3D, TSPAN7, FAM110C, ABR, ACO1, NT5DC3, SLC39A2, ADAMTSL1, DHX58, USP28, CNTRL, CDK2AP2, DZIP3, NR2F1, NOTCH2, ZNF711, VOPP1, ELOVL2, ATR, IFIT3, ADAP2, TPCN1, PTGR1, RARS1, CKAP2L, VPS37C, ACTN4, SIPA1L2, SOD2, NGFR, VGLL4, RALGPS2, CKMT1A, SCPEP1, BACH2, F11R, TPX2, TMA16, RNF141, SUFU, TCP1, MTMR4, EHD1, TAGLN2, METTL17, KIF1B, STOX2, AKR1B1, RRN3, ASPM, NPAS2, PRRT3, ILDR1, SRGAP1, FGF7, DTL, TBC1D30, SUOX, CNOT1, TTC7A, STAT5B, FBN1, NOD1, ZNF438, ANP32A, FAT1, SALL2, GMPR, PCK2, TMEM242, REXO2, TRIB1, CSRP2, PREX1, CNDP1, MAGI3, MGAT4A, HBEGF, PLPP1, FPGT, PLCD3, BTRC, PARD6B, AK3, NDST3, CDR2L, DSG2, PPM1L, GHDC, INO80D, SEC61A1, SLC5A1, PSMB2, PSEN1, FLRT2, UBN1, HS6ST1, CLDN1, PGF, TNFAIP3, ANO9, MAFF, EIF4E, UNC13D, MCTP2, BASP1, TMEM63B, PARD3B, IRS1, MPPED2, PTPRR, MC5R, ADRA2A, RPS12, YWHAH, OXTR, GJA1, AGGF1, RGS14, ADD1, PLAUR, TEC, SERPINE2, SPIN1, WDR72, KDELR3, CAPN8, KIF23, SLC25A29, KCNC3, TMEM9, CELSR2, CFI, KLHL7, BORCS6, PKP4, GUCY1B1, MYO9B, CDKL2, ZNF646, INVS, LDHD, POFUT3, AMACR, KNL1, GNAQ, CUEDC1, NEDD9, CAB39L, CMTR2, SCUBE3, ARHGAP32, CARF, ZNF467, AK6, CDH1, HYCC1, ZNF202, PABPC4, SOWAHC, HSD17B12, CNST, BACE1, EIF5A2, ALDH1L1, SDC4, CCNYL1, CTPS1, GPAT4, ESR1, SNX9, ZNRF1, CWH43, STC1, ACSF2, B3GNT7, KCTD1, CDAN1, THAP6, CLDN3, GALNT3, ZNF618, PAIP2B, PSMD12, PPT1, TTC39B, STX7, DDR1, CCNG2, FUT4, TENT5A, NTAN1, CKS2, MRPL33, RRAS, OAT, SYT7, FBXO34, ITPK1, PHYH, CCNC, CIRBP, STAT1, JAZF1, TM7SF3, HERC4, UXS1, IL1RAP, SOX13, TMEM14A, DENND1A, METTL25, IKZF2, RACGAP1, HDDC2, HARS1, RRBP1, CASP3, BAIAP2L1, COTL1, RAPH1, LRIG3, TMEM72, NACC2, KCTD16, SLC35D1, TRPV5, NDEL1, MBIP, MPHOSPH9, VRK2, HPCAL1, OTUD6B, RBP4, GRHL2, CD109, PEX11A, AASS, BCL2, TRPS1, AGTPBP1, GIPC1, DHX57, SCIN, RPS23, SESN3, STRADB, FAM174A, RASEF, TNFRSF21, UBL3, SLC30A4, PECR, LYSMD4, NMB, PLA2G15, DNAJC12, KCNK6, ZNF84, AVPI1, TUT4, DBI, SMPD3, ICA1, UBP1, PUDP, PLPP3, PNPLA8, SUMO1, HLTF, IFRD1, UNC13C, FERMT2, MTRR, TPP1, SEMA4B, ARHGEF7, CENPH, KBTBD11, LITAF, MSX2, HK3, MKKS, TSPAN15, MAPKAPK2, CEP250, ZNF35, PPTC7, APBB1IP, MCM4, GNE, TSPAN6, NECTIN4, SETBP1, SEC11C, TET3, DUSP22, FAM199X, PLCH1, GBF1, UBE2C, FXYD3, EDNRA, SLC3A2, PSMD2, DNASE2, DOK1, EFHD1, ABCC1, LMBRD1, LRRC59, SUPT3H, BABAM2, NUDT9, SLC60A1, CLUH, NRF1, RPL22L1, LNPEP, UBASH3B, ITPRIPL1, SIAE, RCHY1, RNF114, CNTNAP2, ECM2, PHLPP2, SLC25A30, RGS17, AK1, LRRK1, FSD1L, ATP6V0A1, CHKA, TMEM141, AKAP4, GYG1, MPDZ, MTMR1, SYNGR1, EMG1, ZFR, KIAA1191, PLP2, SATB1, NCLN, HSPE1, WNK1, F2R, SHROOM2, ATP5MC3, DENND3, CTH, PSMA6, SNX18, ZFYVE16, RCSD1, PCOLCE2, CACHD1, PLAC8, BCL2L1, CADPS2, MLF2, CCN5, CDV3, ANXA5, ECH1, MBOAT1, COL13A1, LETM1, MTCL1, KANK2, HELZ, STAP2, ENPP5, SEL1L3, MVK, GPR83, TMEM79, CLCN4, ZCCHC2, EIF4A1, RORB, SLC22A5, FZD7, CSNK1G3, NR3C1, UBQLN1, HEPACAM2, MKI67, EIF3I, CBFA2T2, BEX1, GPR160, KIF11, DLGAP5, HIPK2, SDCCAG8, USP38, ATP13A1, P2RY2, GGTA1, NEMP2, FES, CYFIP2, TKT, PCYT1A, DUSP4, PLAGL2, HTR1D, AACS, NFATC1, PRKX, USP1, S100A8, CAMK1D, OSTC, PTPN4, NPNT, RAN, FKBP11, RIPOR2, CTBP2, FAM43A, KLF4, CLMN, PLCD1, RUSC1, LACTB2, SPX, DPP9, STON1, WDR59, WDFY3, SPOCK3, CTSV, NR1D2, ASXL3, NRP2, KCNN3, TMEM50B, TNS3, CLDN4, PAWR, ANKRD6, TMEM63C, KLHDC7A, CEP128, TTC36, TAF9, VSIR, WFDC1, HACD2, FAIM, RNF149, KIF26B, SPOCK1, HS3ST5, NAAA, AZIN1, CACNA1D, RGMB, GSPT2, ANXA4, SLC5A4, PCDH1, MTMR12, MGAT4D, PIK3CD, PCNA, TPM4, SYTL2, AARS1, FOXQ1, GPX4, WDR12, ORAI3, EMP1, PDIA3, SLC30A5, ATF3, ZBTB17, PTPN3, SLC25A23, ETV1, DEFB1, SETDB2, SLC12A2, LPCAT2, FDFT1, SHROOM3, SMAP2, PPL, CSGALNACT1, CASD1, SLC9A4, LRP5, MFSD6, GPM6A, UGT8, ENC1, SLC2A12, PPP1R14B, SHQ1, LRRC40, NUS1, SAMD12, SLC27A6, FAM124B, SNX25, PAFAH1B3, CD320, TCFL5, AMPD3, SNRPF, SMIM22, FREM2, CDADC1, FGFBP1, MUC1, GLB1, HMGN5, PLS3, COG7, MRPL3, ANKRD13C, MYBL2, CNIH4, HOXA3, IFITM3, SNRNP40, PSAP, SLCO4C1, CNTNAP5, NRCAM, VCP, SGO2, ENOSF1, TMEM243, RNF128, ZBTB37, NFIB, PLPP2, NCALD, PLK3, CREBRF, CLU, ITGB4, SAR1B, CCDC82, TOM1L1, SOX4, GREB1, WNK2, NEO1, GFPT1, BMP2K, PER3, S100A9, ARL6IP1, SQLE, PXMP4, HSPB8, SLC35F3, RAD17, CDC34, GAPDH, TRAF5, BDKRB2, MAP9, FBXL12, HBB, WASL, PRSS22, STAU2, LAPTM5, PPM1H, ATP8A1, EIF2AK2, EEF2K, S100A1, CLIC4, PRDX1, ECI1, DGKH, AGRN, MALT1, PRDX2, PSD3, PJA2, NHS, ANKRD39, RCAN1, RASL10B, GALT, TAFA4, LIMCH1, CEP20, SLC25A6, VASP, MAP2K1, KIF3B, PIP4K2B, DYNC1I2, ALDH7A1, MAP2K2, KCNE3, SLC28A2, HSP90AA1, ORAI2, CENPF, IL1R1, C1QB
Column: 12864_2018_4855_MOESM2_ESM.xlsx-LE-Ssc_Gene_symbol
Caption: samples. More DEGs were found for LE when compared with GE and S, i.e., **2**  Table S2. Differentially expressed genes in luminal epithelium, glandular epithelium, stroma, and complete tissue. (XLSX 1826 kb)

Genes (164): CCT3, MUC16, LAMB2, CELSR1, ADAM17, MT1A, AADAC, RAD51B, ISY1, GAPDH, MTERF1, PLPP2, JADE2, TNFSF10, MYCL, HSD17B11, TEAD4, GSTP1, SIGLEC10, C12orf57, IFNAR1, GPX4, RTCA, ESR1, BIRC2, SMARCA5, TUBA1C, SMAD3, LRRC37A, ZNF398, S100A12, PAXBP1, AGO4, C10orf88, BOLA2, ETFDH, BIK, KBTBD6, SIGLEC12, CEP41, DHX58, ELP6, SLC2A1, MT2A, DHRS4, ZKSCAN7, RTN4R, DNAJC3, P4HA1, TWIST1, NOS1, ACYP1, ZSCAN9, RPL36A, SERPINE2, ZNF850, SLC1A5, ZC3H12A, PPP1R21, DMTN, ABCG2, MEST, ADGRL1, PDLIM5, PDCD1LG2, TNFRSF1B, CRAMP1, SMAP2, HSPD1, SULT1E1, PUDP, SERPINB8, KCNN3, YIPF5, CRIP1, HMMR, PTPN1, TIMP1, IDI1, TUBA1A, P3H2, PXYLP1, HSP90AB1, TRIM34, MYH14, BABAM2, DAPK3, SLC5A1, ZNF280B, MYDGF, TECTA, NTRK2, ABCA9, VCAN, SLC45A2, DDR1, HACD2, IFITM2, PCK2, ACKR3, SQOR, AIRIM, S100G, IFI27L2, STK26, CNTRL, PTGR1, RXFP1, DUSP1, ZFTRAF1, SOCS6, MYH6, GJA1, ARMH4, SCHIP1, SPCS1, SLC9A4, UIMC1, BORCS8, NAF1, BCAT2, HBEGF, AKT2, WLS, LPAR3, NREP, MAP2K3, CFTR, MSLN, GFPT1, ITGAM, ECI1, CCN2, ICE2, B3GLCT, SPINK9, WT1, WNK1, CIRBP, TPT1, STEAP1, TXNRD1, GSAP, MSMO1, NOD1, IFI30, MFSD6, FAIM, MTARC2, ERC1, NEMP2, NADK2, SGK3, BEX3, ERP44, ORC2, TLR6, B3GALNT1, ATG4D, UNC5B, KCNN4, MTCL1, RIPOR2, FOXO3
Column: 12864_2018_4855_MOESM2_ESM.xlsx-LE-Synonyms

Paper: PMC6000939 (part 1 of 3)
